Paper: PMC11191683
Source: Rummagene, which extracts columns of genes from supplementary tables. Genes are given as human symbols even where the study used another organism, and not in the table's order.

Column: jf4c01807_si_003.xlsx-carbon_metabolism-Unnamed_2
Genes (9): CS RPE DLAT TWIST1 RPIA PEPC MLLT1 MMP12 GPI
